Gene lists read by software from the paper's tables and supplementary files (Rummagene). Names were converted to human gene symbols, whatever the organism studied; row order is not kept.

Genes (8): PTPRC, VCAM1, PECAM1, CD34, TFRC, PROM1, MCAM, NT5E
Column: v1.xml-Table_1-Gene; v1.xml-Table_2-Gene

Paper: PMC3278574
